Source: Rummagene, which extracts columns of genes from supplementary tables. Genes are given as human symbols even where the study used another organism, and not in the table's order.

Genes (26): WNT5A ATP1B2 ANPEP HAS3 ADAMTS4 ADCY5 VDR CACNA1S CD1C POU5F1 ITIH4 CD4 SELP RHBG PSAT1 CD1A CASP10 KCNE4 SLC2A5 KCNK10 CACNB3 KCNA1 RS1 NOS3 TUFT1 DPEP1
Column: 2368571.f1.docx-1-genesymbol
Caption: Figure S1 and Supplementary Table S1-3 are presented in Supplementary Material  Click here for additional data file

Genes (28): SLC14A2 SCN1B CORO1B KCNC3 EDN1 NPPA CTLA4 SLC22A7 ASIP FBP1 ENO3 FBP2 MAN1A1 NCF1 PTHLH CD1B GPBAR1 TRPV5 SLC10A1 TYR UBE2R2 CHRM4 SCGB1A1 LHB PCK2 TMEM38A SLC7A5 CLN3
Column: 2368571.f1.docx-1-genesymbol_1
Caption: Figure S1 and Supplementary Table S1-3 are presented in Supplementary Material  Click here for additional data file

Genes (61): PTGS2 ITGB3 RBP4 S100A11 AHR HIF1A CFTR SLC2A1 KCNB2 CD247 SCTR TFPI EMP1 SLC6A8 GHR ITGB8 ADH1A CCL4 TGFB1 TPM1 CTSD MARCKSL1 C3 CTSK CD5 RYR1 SELL C9 CALU CACNA2D1 MYLK PLA2R1 MMP12 ABCC9 TNF TH PTGER4 IMPACT AGTR1 SLC4A9 SULT4A1 PPARD CD59 CALD1 LCAT CCL2 CD38 PTGER2 CDKL2 VWF LPXN GJC1 PRKCB PPP4C TGFBI PTH1R SLC25A24 CACNA1E ITIH3 PON1 F3
Column: 2368571.f1.docx-2-genesymbol
Caption: Figure S1 and Supplementary Table S1-3 are presented in Supplementary Material  Click here for additional data file

Genes (53): TLR2 ACTA2 TNFAIP6 MYOZ1 PLTP PPP2R5D S100A12 MSR1 SORL1 C1R ARG1 CLU ART4 AOAH KITLG CD86 CD3E MYH11 EDNRB IFNG ACTA1 TIMP1 HP ORM1 APOBEC1 TPM2 TNFRSF4 COL8A1 CASQ2 CTSE PTGS1 FPR1 BDKRB1 S100A9 CYP4B1 KCNMB1 VCAM1 HSPA5 CD14 SPP1 RLN1 SFRP2 DMBT1 DKK1 S100A8 PLN SGCA BGN NCF4 ACP5 ANXA8 SGK1 PRKG1
Column: 2368571.f1.docx-2-genesymbol_1
Caption: Figure S1 and Supplementary Table S1-3 are presented in Supplementary Material  Click here for additional data file

Genes (15): TNF IFNG NPPA SGK1 CCL2 TGFB1 PRKG1 PTGS2 CD4 HIF1A NOS3 TLR2 F3 HSPA5 TIMP1
Column: GRP2021-2368571.nxml--Gene_symbol
Caption: the degree centrality, betweenness centrality, subgraph centrality, and closeness centrality scores of each node. **Table 1**  The top 15 nodes with the highest scores for the 4 centrality methodsTNFNOS3TGFB1PTGS2HSPA5IFNGCCL2SGK1TLR2HIF1APRKG1MYLKNPPAEDNRBPRKCB

Genes (15): TLR2 HSPA5 CACNA1E TNF HIF1A PRKG1 CACNA1S TGFB1 IFNG RYR1 CCL2 PTGS2 CD4 NOS3 SGK1
Column: GRP2021-2368571.nxml--Gene_symbol_1

Genes (15): HSPA5 TNF ADCY5 PRKCB CD59 RYR1 SGK1 TGFB1 MYH11 CLU CD4 CACNA1S NOS3 MYLK PRKG1
Column: GRP2021-2368571.nxml--Gene_symbol_2

Genes (15): PRKG1 PTGS2 HSPA5 CCL2 NPPA TGFB1 MYLK EDNRB TNF SGK1 TLR2 PRKCB NOS3 HIF1A IFNG
Column: GRP2021-2368571.nxml--Gene_symbol_3

Paper: PMC8674085
